Paper: PMC11011826
Source: Rummagene, which extracts columns of genes from supplementary tables. Genes are given as human symbols even where the study used another organism, and not in the table's order.

Column: ijms-25-03958.nxml-Table_1-PRMTs
Genes (8): CARM1, PRMT1, PRMT2, PRMT3, PRMT5, PRMT6, PRMT7, PRMT9

Column: ijms-25-03958.nxml-Table_2-Enzyme; ijms-25-03958.nxml-Table_3-PRMT
Genes (8): PRMT1, PRMT2, PRMT3, PRMT5, PRMT6, PRMT7, PRMT8, PRMT9
